Paper: PMC8896355
Gene lists read by software from the paper's tables and supplementary files (Rummagene). Names were converted to human gene symbols, whatever the organism studied; row order is not kept.

Column: fnagi-14-830494.nxml--Symbol
Caption: properties of top 10 genes in the network ranked by outdegree is presented in **Table 3**  Top 10 ranked genes in the transcription factor-crosstalk gene regulatory networkSTAT3SPI1CEBPDSTAT5ASP1TP53NFIL3STAT1HIF1AJUN
Genes (30): CASP3, CDC42, CREBBP, FYN, GRB2, HSP90AB1, HSPA1A, HSPA8, JUN, LRIF1, LYN, MAPK1, MAPK14, MAPK3, PAK2, PIK3R1, PRKCD, PRKDC, PXN, SMAD3, SNCA, SP1, STAT1, STAT3, TNFRSF1A, TP53, VCL, VIM, YWHAG, YWHAH

Column: fnagi-14-830494.nxml--SYMBOL
Genes (10): CEBPD, HIF1A, JUN, NFIL3, SP1, SPI1, STAT1, STAT3, STAT5A, TP53
